Paper: PMC11040542
Gene lists read by software from the paper's tables and supplementary files (Rummagene). Names were converted to human gene symbols, whatever the organism studied; row order is not kept.

Column: Supplementary_Data1.xlsx-Table_1-Unnamed_1
Genes (167): S100A9, SPRR2D, CDK5R1, ZNF750, TUBA4A, ARHGAP27, VSIG10L, SLC5A10, LYPLA1, HMOX2, PIM1, PPM1J, USP51, MNS1, LYNX1, HGS, KRT75, CRYBG2, TDRD12, RNF222, DMKN, RDH13, ATP6V1D, ACY1, KLC3, REXO2, SPRR1A, OSGIN1, ABI2, NIPAL4, FAM162A, GM2A, SLC39A2, PRSS3, S100A12, RABGGTA, PCDH1, PGM2, ZNF512, AHI1, FAM13B, SV2A, GPR45, MPZL2, ALMS1, PRRG4, KLK12, SDR9C7, CNFN, TCTN2, OSTF1, TNNT2, PPL, ANO10, P2RX3, PIKFYVE, SLC10A3, SLC15A1, RNH1, SIRT7, LTB4R2, TMPRSS11F, TUBA3C, KRT6C, LYPD3, LY6G6C, NSDHL, RALB, ZNF22, IL20RB, MDC1, FGFR1, LMTK3, EPS8L1, PLD2, KRT6A, COMTD1, OVOL1, EPN3, ADNP, GOLGA7B, ZNF80, SBSN, BDH1, NUDT18, SH3GL1, GJB3, MAFG, KRT16, ALS2CL, KCNK7, S100A8, ACAP3, PHLDB3, TMEM40, SMAGP, EGLN3, CERS4, TNK1, BNIPL, DRC12, BLVRB, COA5, FAM151A, SMCO2, GRHL3, PHC1, SPRR1B, FGFBP1, TNFAIP1, ALOXE3, TINCR, SLC27A4, APOD, DSG3, SNX33, ASPRV1, S100A2, TIGD5, SLURP1, TRIM8, KLK11, SLPI, BAIAP2, PI3, CARHSP1, CLIC3, KLK9, ANKRD9, EVPLL, CARD18, LIFR, TOM1, ZNF287, GSDMC, TMPRSS11D, PLIN3, CDH16, TUT7, RHOV, LAD1, EPS8L2, MALL, SQOR, HES5, BCL10, GBP6, SLC37A2, KCNG2, IZUMO4, IL36RN, GJB5, ZDHHC17, IL36G, CALB2, TGM1, WDR55, SLC10A6, SPRR2A, KCNK1, KLK10, PLA2G4E, MAP3K9, GIPC1, FAM25A, ALOX12B, CLEC18B
